Paper: PMC9526582
Source: Rummagene, which extracts columns of genes from supplementary tables. Genes are given as human symbols even where the study used another organism, and not in the table's order.

Column: 3825760.f1.docx-0-Gene_symbol
Caption: Supplementary Table 1: Upregulated genes. Supplementary Table 2: downregulated genes. Supplementary Table 3: list of micro (mi)RNA target genes. Supplementary Table 4: list of survival-related microRNAs. Supplementary Figure 1: GEO database analysis of normal vs. CRC tissues using the GSE126093 dataset. Expression levels of (A) miR-7-5p, (B) miR-20a-3p, and (C) miR-636 in colorectal cancer patients. p < 0.05 was considered significant. Supplementary Figure 2: ROC curve for normal vs. colorectal cancer (CRC) patients. (A) miR-7-5p, (B) miR-20a-3p, and (C) miR-636. p < 0.05 was considered significant. Supplementary Figure 3: correlations between differentially expressed FABP1, CD36, IRS1, and THBS1 genes and immune cell infiltration in primary colorectal cancer (CRC) patients (A-D) (TIMER)  Click here for additional data file
Genes (107): SLC38A5, DDX3Y, LRATD1, LGR6, FOLR1, MBNL2, IRS1, ZNF185, ENKD1, TFF1, HSPB3, FSTL1, SPON1, FGF18, ALPP, GNG11, FDCSP, CHADL, FYN, GSTT2, TCEAL8, RTP4, DLEC1, PF4, MYLK, INHBA, CD200, PID1, CATSPERZ, DIO3, TNFRSF14, TNNC1, CDH11, CRIP1, LGALS8, ARHGAP23, PTPRO, ARHGEF17, TREX1, IGFBP2, APBB2, ANO1, EMB, TGFBI, SSPN, GUCY1A1, LGALS2, ZNF226, PALLD, APOBEC3F, CCNYL1, STAG2, ENTREP2, AMIGO2, CCDC80, ATP6V1E2, BTLA, TMSB15B, SYNE1, LHFPL6, PDE4B, IGFBP1, DEF6, PDZK1IP1, BICC1, NR2E3, KCNJ8, ACOT4, NRXN3, ECHDC2, PRSS23, THSD4, SOD3, PCP4, TFF2, GPRIN2, ARHGAP29, TMEM61, XAF1, ABLIM2, RHEX, BTBD16, ALPG, DNAH14, EHD2, FRAS1, IGF2, TRIM68, CAVIN3, CDK14, S100A13, FOXP2, VIM, THBS1, FMN1, ALPL, ISG20, CD36, CASK, LOC728392, SCARA3, TMPRSS3, BDKRB2, IFIT2, UCHL1, MFAP5, NHS

Column: 3825760.f1.docx-1-Gene_symbol
Genes (94): TGFB1, MAGEA2B, ST6GALNAC1, ABCB1, HMGN5, NHERF4, PLA2G4A, ANG, HLA-DQB1, PEG10, CELA3B, TMPRSS15, POTEG, HGD, HPDL, PTPRR, SAMD3, PROCR, BMERB1, OTC, ACE2, FCGBP, MVP, SYT1, CD68, ABCC2, GASK1B, GJA1, FXYD4, AKR1C3, SOHLH2, IFI16, DQX1, KIRREL1, RNF217, DDIT4L, UNC13A, POTED, SPANXD, TFF3, AKR1C1, LRIG1, TUBAL3, KIFAP3, COL4A6, CT45A5, PCK1, KLK11, DCBLD2, SYTL5, DAZL, HYAL1, RBP1, SRPX, ST3GAL1, TMPRSS4, CADPS, TMEM200A, CEMIP, ANXA10, DAZ2, MYO1A, FABP1, HOXD13, DNAAF3, AKR1B10, DHRS2, DUSP6, TNFRSF25, SERPINB2, NPSR1, AKR1B1, BTN1A1, HBE1, NTS, POTEE, FTL, TLCD1, COL4A5, DHRS9, SLCO2B1, VIL1, RNASE1, HBG1, HHLA2, NOXO1, ASB9, SLC39A5, POTEB, HOXC9, AKT3, AGMO, FUT3, SSUH2
